Paper: PMC9749982
Gene lists read by software from the paper's tables and supplementary files (Rummagene). Names were converted to human gene symbols, whatever the organism studied; row order is not kept.

Column: pgen.1010530.pdf-1-Gene
Genes (29): ACOT12, ANKRD18B, ATXN2, C1orf116, CABS1, CFAP74, CFD, CLEC4F, CUL7, DMBT1, DNAAF8, DNHD1, EGR4, FREY1, FSHR, FSIP2, FUT5, GZMH, HK3, HRNR, LMF2, LRRC14B, METTL26, MUC16, MUC17, MYBPC3, MYO15A, NRAP, PCARE

Column: pgen.1010530.pdf-2-Gene
Genes (8): PSKH2, RITA1, SCN7A, SLC16A7, TMEM232, TRIM64B, TRIP11, TSEN2

Column: pgen.1010530.s005.xlsx-Sheet1-Gene
Caption: variants consisting of frameshift, nonsense, and splice-site variants, and further screened 776 candidate variants. (**S1 Table**)  The bioinformatics information of 776 candidate LOF variants.(XLSX)  Click here for additional data file
Genes (724): ABCA7, ABCA8, ABCG5, ABI3, ABI3BP, ABRAXAS2, ACAD9, ACADM, ACD, ACOT12, ACOT2, ACOXL, ACP2, ACSM2B, ACSM5, ADAM18, ADAM30, ADAM7, ADAMTS13, ADAMTS20, ADAMTS5, ADAMTSL4, ADCY4, ADGRD1, ADH6, ADPGK, AFMID, AFP, AGBL1, AGBL3, AGL, AGPS, AJM1, ALKBH2, ALKBH3, ALKBH4, ALMS1, ALPP, AMACR, AMPD3, ANGPTL5, ANKAR, ANKHD1-EIF4EBP3, ANKRD13C, ANKRD18B, ANKRD30B, ANKRD35, ANKS4B, ANKUB1, ANKZF1, ANO5, ANXA3, AOX1, AP1G2, AP3B2, APBB3, APMAP, APPL1, AQP7, AQP8, ARAP3, ARHGAP28, ARHGAP39, ARHGEF4, ARID3C, ARSD, ASAH1, ASB8, ASCL1, ATG16L2, ATG2B, ATP13A1, ATPSCKMT, ATXN2, BCHE, BCLAF1, BEAN1, BHLHE41, BIVM-ERCC5, BNIP3, BRD10, C19orf44, C1D, C1RL, C1orf116, C5orf34, C7, C8orf89, CABCOCO1, CABS1, CACNA1H, CACNA1S, CACNA2D4, CAMKK2, CAP2, CAPN13, CAPN8, CASS4, CATSPERD, CCDC102B, CCDC146, CCDC157, CCDC175, CCDC191, CCDC30, CCDC39, CCDC40, CCR1, CD163L1, CD300C, CD38, CDC42BPG, CDCP2, CDHR1, CDHR2, CDK14, CDK5RAP2, CDKL2, CDKN2B, CELF6, CENATAC, CEP128, CEP135, CEP70, CFAP298, CFAP57, CFAP61, CFAP65, CFAP74, CFD, CHI3L1, CIDEB, CILP, CIROZ, CISH, CLCA1, CLCNKB, CLEC4F, CLNK, CLPSL1, CNGA1, COL11A1, COL24A1, COPRS, COQ2, CPA4, CPNE1, CPQ, CRCT1, CRISPLD1, CSN2, CSN3, CSPP1, CST1, CSTF3, CTDP1, CTSH, CUBN, CUL7, CXCL3, CYB5R5, CYP27A1, CYP3A7, CYP3A7-CYP3A51P, CYP4F8, DBF4B, DBX1, DCANP1, DCDC1, DCHS2, DCUN1D2, DDIAS, DEFB119, DELE1, DENND6B, DEUP1, DGLUCY, DHRS7B, DISC1, DMBT1, DNAAF3, DNAAF8, DNAH11, DNAH17, DNAH3, DNAH6, DNAJA4, DNAJC10, DNAJC18, DNAJC21, DNASE2B, DNHD1, DOCK6, DOK5, DPP4, DRAM2, DSEL, DSP, DYNC2H1, DYNLT5, ECE2, EDIL3, EDN2, EFCAB9, EFHB, EFNA4, EGR4, EIF4EBP3, ELMO3, ELOVL3, ELP3, EME2, EML2, EML6, ENKD1, ENPP1, EPPIN, EPPIN-WFDC6, ERBB4, ERCC3, ERCC5, ERCC6, ERGIC3, ESYT3, EXD1, EXOSC3, FADS2, FAM111B, FAM120AOS, FAM124B, FAM167A, FAM174B, FAM178B, FAM186A, FAM20C, FAM227A, FAM229A, FANCC, FBXL6, FBXW9, FCER1A, FCGBP, FEN1, FGF2, FKBP9, FLG, FMN1, FMN2, FOXL2NB, FREY1, FRMPD1, FSD1L, FSHR, FSIP2, FUT5, FZD3, FZD6, GAA, GALNT14, GALNT15, GALP, GARIN5B, GCDH, GDPD4, GEMIN5, GGA3, GJB7, GLB1, GLB1L, GLYAT, GPAA1, GPATCH3, GPR179, GPRC6A, GPX8, GREB1, GSAP, GSDMB, GSDME, GSN, GZMH, H1-6, H4C4, HACD4, HACL1, HASPIN, HAUS1, HAUS3, HEATR5A, HEATR9, HGS, HK3, HLCS, HRC, HRNR, HSF2, HSPG2, HTR3B, IFI30, IFT81, IGFN1, IL17F, IL18BP, INHBC, INSIG2, IQCF1, ITGAE, ITGB3BP, ITGB6, IVL, KARS1, KAZALD1, KBTBD12, KCP, KIAA1614, KIF15, KIF9, KLC3, KLHDC4, KLRF2, KRT20, KRT35, KRT77, KRT84, KRTAP13-4, KTI12, LAX1, LDHC, LEUTX, LFNG, LIF, LLGL2, LMBRD2, LMF2, LMO3, LRIG3, LRP12, LRRC14, LRRC14B, LRRFIP2, LRRIQ3, LRTM3, LSG1, LY9, LYRM4, MAB21L3, MAGI1, MALRD1, MAMDC4, MAPDA, MAPK12, MARCHF10, MARCO, MAST2, MCTP2, MDP1, MEP1B, METTL22, METTL23, METTL25, METTL25B, METTL26, MFNG, MICAL2, MICALL2, MINDY4, MLH3, MLLT10, MOCS2, MOGS, MORN5, MPO, MROH2A, MROH2B, MROH5, MROH6, MRPL4, MRPS30, MSH4, MTMR11, MUC15, MUC16, MUC17, MUC19, MUC2, MUL1, MUS81, MVP, MYBPC3, MYCBPAP, MYO15A, MYO3A, MYO7A, NAALADL2, NBEAL1, NDUFAF5, NEB, NEBL, NEK1, NEK8, NFE2L3, NHSL3, NIBAN3, NID2, NLRC5, NLRP12, NLRP13, NLRP4, NOL7, NOTCH3, NOXA1, NPY5R, NRAP, NUP98, NUSAP1, OBI1, OBSCN, ODAD2, OGFOD2, OPRL1, OR10P1, OR1E2, OR1J2, OR2L3, OR4D2, OR4K5, OR52A5, OR52K1, OR7G2, OR8B12, OR8K5, OSBPL5, OTOG, OXLD1, P3H1, PACC1, PAICS, PALD1, PALS1, PAN2, PAPLN, PAQR6, PARP15, PATL2, PCARE, PCDHA10, PCDHB5, PCDHB6, PCDHGA4, PCDHGA7, PCDHGA9, PCID2, PCSK5, PDE4C, PDE4DIP, PDK4, PFKL, PGP, PHKG1, PI4K2B, PI4KA, PI4KB, PIAS2, PIGG, PIK3IP1, PKD1L1, PKD1L2, PKD2L2, PKHD1L1, PLEKHA7, PLEKHG4, PLXNA4, PLXNB3, PNPLA1, PNPLA7, POLQ, POLR1B, POLR2B, POM121C, PON1, PPAN, PPAN-P2RY11, PPFIBP2, PPIA, PPP1R15A, PRB3, PRCP, PRDM7, PRIM2, PRKAR1B, PRKG2, PRND, PRPF6, PRPH, PRPSAP1, PRR4, PRSS36, PRSS41, PSKH2, PTCH2, PTF1A, PTPRQ, PTPRZ1, PWWP2A, PXDNL, RABEPK, RAD51D, RAD54L, RAD9B, RANBP3L, RANBP6, RASAL1, RASAL2, RBCK1, RBM3, RBMX, RCCD1, RDH16, RECQL, REP15, RESF1, REST, RFPL4AL1, RGMA, RGS13, RGS22, RHBG, RHOT2, RITA1, RNF215, RNF224, RPAP1, RPEL1, RPIA, RPL8, RPS6KB2, RSL1D1, RXFP2, RXYLT1, S100P, SAMD3, SARDH, SATL1, SCARA5, SCARF2, SCIN, SCN7A, SCN9A, SDE2, SDK1, SEC23A, SELL, SELP, SEMA4G, SERPINA12, SF3B3, SFTPD, SGO1, SGSH, SHANK3, SIDT1, SIGLEC12, SIGLEC15, SKA3, SKIC3, SLC16A7, SLC22A17, SLC26A5, SLC27A2, SLC2A11, SLC33A2, SLC35A4, SLC37A4, SLC38A2, SLC5A8, SLC66A3, SLC75A1, SLC7A13, SLCO6A1, SLFN11, SLFN12, SLFN12L, SMAD2, SMC4, SMCO2, SMCP, SMPDL3B, SMURF1, SNAPC4, SNX13, SNX30, SPAG16, SPATA21, SPATA31D4, SPATA31E1, SPATA6, SPDYC, SPON1, SPTB, SRMS, SRPK1, SRPX2, SSC4D, STARD4, STXBP4, SYCE1L, SYNGR3, SYNGR4, SYTL1, TBC1D31, TCP11L1, TCTA, TEDC1, TEKT3, TEX14, TEX15, TEX9, TGFB1I1, TGM3, THUMPD2, TIGD3, TIMM17A, TJP2, TLR4, TMC6, TMED9, TMEM176A, TMEM190, TMEM232, TMEM235, TMEM256, TMEM59L, TMEM61, TMPRSS15, TMPRSS9, TNFAIP2, TNFRSF10B, TNFRSF13B, TNFRSF1A, TNN, TOPAZ1, TP53TG5, TPH1, TPRG1, TPTE, TRAPPC11, TRAPPC6A, TRAPPC9, TRIM23, TRIM62, TRIM64B, TRIP11, TRIP4, TRMT44, TRPM4, TSEN2, TSNAXIP1, TSSK3, TTC38, TTYH2, TUBA3C, TXNDC16, TXNRD1, TYR, UBASH3A, UBE3B, UBXN11, UCKL1, UNC50, USH2A, USP28, VILL, VIPAS39, VIT, VNN2, VPS33B, VPS35L, VSTM5, VWA2, VWA8, WDHD1, WDR20, WDR49, WDR86, WNK1, XIRP1, XIRP2, YIPF7, ZCCHC4, ZFYVE19, ZGPAT, ZIM3, ZNF14, ZNF142, ZNF165, ZNF200, ZNF221, ZNF229, ZNF233, ZNF254, ZNF268, ZNF273, ZNF28, ZNF302, ZNF334, ZNF343, ZNF350, ZNF486, ZNF527, ZNF530, ZNF534, ZNF550, ZNF573, ZNF646, ZNF677, ZNF684, ZNF701, ZNF763, ZNF793, ZNF823, ZNF841, ZNF883, ZP4, ZSCAN31
